Source: Rummagene, which extracts columns of genes from supplementary tables. Genes are given as human symbols even where the study used another organism, and not in the table's order.

Genes (9): KRT24 ATP5PF NSD1 HDAC10 F2 F3 MAMLD1 F8 TP63
Column: cancers-14-00699.nxml--Gene
Caption: characteristics, five of the 49 genes were selected: NSD1, HDAC10, KRT24, ACACA and TP63. **Table 1**  Characteristics of the selected candidate genes (identified using the statistical method ALFRED by Park et al. [5])NSD1HDAC10KRT24ACACATP63

Paper: PMC8833793
